Paper: PMC5144099
Source: Rummagene, which extracts columns of genes from supplementary tables. Genes are given as human symbols even where the study used another organism, and not in the table's order.

Column: srep38750.nxml--Gene
Caption: on 13 genes that were downregulated upon miR-1246 transfection according to the array data (**Table 2**)  Genes downregulated by miR-1246 transfection in HOC313-P cellsCCL5GUCY1A3DENND2DSAA1CAMK1GCXXC4SAA2COL6A4P2FLJ22447KCNQ1DTX4ELF3MREG
Genes (11): CAMK1G, CCL5, CXXC4, DENND2D, DTX4, ELF3, GUCY1A1, KCNQ1, MREG, SAA1, SAA2
